Paper: PMC6151027 (part 1 of 6)
Gene lists read by software from the paper's tables and supplementary files (Rummagene). Names were converted to human gene symbols, whatever the organism studied; row order is not kept.

Column: 12864_2018_5080_MOESM6_ESM.xlsx-Synthesis_of_Lipid_215_AR-DEGs-Symbol
Caption: AR-DEGs; including 215 AR-DEGs that belong to the “Lipid Synthesis” subcategory; see Additional file **6**  Canonical-biological pathways identified by IPA in the contrast of E18 embryos vs. D3 hatchlings. The AR-DEGs identified in the E18 vs. D3 contrast were assigned by IPA to overrepresented canonical and functional and pathways. IPA uses Fisher’s Exact Test to determine probability (P ≤ 0.05) of each AR-DEG belonging to a particular canonical pathway or biological function. (XLSX 44 kb)
Genes (214): ABAT, ABCA8, ABCB1, ABCC4, ABCD3, ABCG8, ABHD5, ACACA, ACAT2, ACLY, ACSL3, ACSL5, ACSM3, ADA, ADH1C, ADIPOQ, AGPAT2, ALG12, ALG2, ANG, APOA4, APOA5, APOB, ARF6, ASAH1, ATP1A1, B4GALT6, BAK1, BMP5, BMP6, BNIP3, BRCA1, C5, CADM1, CASP8, CD36, CD74, CEBPB, CEPT1, CES1, CETP, CHKA, CNTF, COX7A2, CREB3L3, CREBL2, CREM, CRHR2, CXCL12, CYP1B1, CYP2R1, CYP39A1, CYP7A1, CYP8B1, DAB1, DAGLA, DDX20, DECR1, DEGS1, DGKQ, DGKZ, DHCR24, DHCR7, DHDDS, DPP4, EDNRA, EGFR, EIF6, ELOVL1, ELOVL2, ELOVL5, ELOVL6, ELOVL7, ENPP2, EPHX2, EREG, ESR1, ETNK2, F2, F2RL1, FABP1, FABP5, FADS1, FADS2, FASN, FDFT1, FDPS, FDXR, FGFR3, FITM2, FN1, FOXO3, FYN, GBGT1, GCDH, GGPS1, GGT5, GHR, GNAI3, GNPAT, GPAM, GPAT4, GPLD1, GPR39, GSTA3, HACD2, HGF, HMGCR, HMOX1, HMOX2, HSD17B7, HSD3B2, HSD3B7, HSPA8, IDH1, IDI1, IGFBP2, IL18, INSIG1, ITGB2, JAZF1, KDSR, KITLG, KLF11, LCAT, LDLR, LIMK1, LIPC, LPIN1, LPL, LSS, LYN, MAP2K1, MAPK14, MC5R, ME1, MGST3, MIF, MOG, MOGAT1, MTOR, MTTP, MVD, MYC, MYO5A, NAPEPLD, NCAM1, NOS2, NPC2, NR0B1, NR1H4, ODC1, PCYT1A, PCYT2, PDE5A, PDGFA, PDHA1, PDHB, PDK4, PDSS1, PEMT, PGD, PIGC, PIGV, PIK3CG, PIK3R1, PIP5K1B, PISD, PLAA, PLIN2, PNPLA3, POR, PPARA, PPARD, PPARG, PPARGC1A, PPAT, PRNP, PROX1, PRPF19, PTDSS1, PTGDS, PTPN11, RAB27A, RARB, RGN, RGS2, RHOQ, SCAP, SCD, SEC14L2, SELENOI, SERINC5, SGPL1, SH3KBP1, SH3YL1, SIRT1, SLC1A1, SLC27A4, SLCO1B1, SMPD4, SOCS3, SORBS1, SPTLC2, SREBF2, ST3GAL5, ST8SIA5, STARD4, TFCP2L1, TLR3, TNFSF10, VWF, WWOX, YWHAG

Column: 12864_2018_5080_MOESM6_ESM.xlsx-Cholerstrol_Biosynthesis_10_AR-Symbol
Genes (10): ACAT2, DHCR7, FDFT1, FDPS, HMGCR, HMGCS1, IDI1, LSS, MVD, SQLE

Column: 12864_2018_5080_MOESM6_ESM.xlsx-Oxidative_Stress_Res_51_AR-DEG-Symbol
Genes (51): ABCC4, ACTB, AKR1A1, ATF4, CAT, CBR1, CCT7, CYP2R1, CYP2U1, DNAJA1, DNAJA4, DNAJB11, DNAJB6, DNAJB9, DNAJC10, DNAJC11, DNAJC12, DNAJC18, DNAJC21, DNAJC9, FGFR2, FGFR3, FKBP5, GAB1, GCLC, GCLM, GRB2, GSTK1, GSTO1, HERPUD1, HMOX1, HSP90AA1, HSP90AB1, KRAS, MAP2K1, MAP2K2, MAP3K5, MAPK14, MGST3, PIK3CG, PIK3R1, PIK3R4, PRDX1, PRKCE, PRKD3, PTPN11, RBX1, SOD3, UBE2K, USP14, VCP

Column: 12864_2018_5080_MOESM6_ESM.xlsx-THR-RXR_Activation_27_AR-DEGs-Symbol
Genes (27): ACACA, APOA5, CAMK4, CYP7A1, DIO2, DIO3, FASN, FGA, FGFR2, FGFR3, GAB1, GRB2, HDAC3, KLF9, ME1, MTOR, NCOA4, NCOR1, PDE3B, PIK3CG, PIK3R1, PIK3R4, PPARGC1A, PTPN11, SLC16A2, SLC2A1, SREBF2

Column: 12864_2018_5080_MOESM6_ESM.xlsx-LXR-RXR_Activation_257_DEGs-Symbol
Genes (26): ABCG8, ACACA, APOB, ARG2, CD36, CETP, CYP7A1, DIO2, ECHS1, FASN, FDFT1, FGA, HMGCR, IL1R1, IL1RAP, LCAT, LPL, LYZ, NOS2, NR1H4, PCYOX1, SCD, SERPINF1, SERPINF2, TLR3, TTR

Column: 12864_2018_5080_MOESM6_ESM.xlsx-Intrinsic_Prothrombin_Act_12DEG-Symbol
Genes (12): F11, F13B, F2, F5, F7, F9, FGA, PROC, PROS1, SERPINF2, TFPI, VWF

Column: 12864_2018_5080_MOESM7_ESM.xlsx-Lipid_Synthesis_134_AR-DEGs-Symbol
Caption: Finally, the contrast of D1 vs. D9 hatchlings yielded 1036 AR-DEGs (Table **7**)  Canonical and biological pathways found by IPA in the D1 vs. D9 hatchling contrast. The AR-DEGs identified in the D1 vs. D9 contrast were assigned by IPA to overrepresented canonical and functional and pathways. IPA uses Fisher’s Exact Test to determine probability (P ≤ 0.05) of each AR-DEG belonging to a particular canonical pathway or biological function. Each worksheet provides a list of AR-DEGs assigned to particular canonical pathways or biological functions, annotated with gene symbol, Entrez name, log2 ratio, cellular compartment, type and Entrez protein ID. (XLSX 31 kb)
Genes (133): ABCA8, ABCB1, ABCG5, ABCG8, ABHD5, ACACA, ACAT2, ACLY, ACOX2, ACSL1, ACSL4, ACSL6, ADH1C, ADM, AKR1D1, ALDH1A1, APOA4, APOA5, APOB, BAK1, BCL2L1, BHMT, BNIP3, BRCA1, CASP1, CD74, CD9, CEPT1, CES1, CETP, CHKA, CREM, CRHR2, CTNNB1, CYP1B1, CYP8B1, DAB1, DBI, DGKZ, DHCR24, DHCR7, DOLK, DPP4, EGFR, ELOVL1, ELOVL2, ELOVL5, ELOVL6, ENPP2, EREG, F2RL1, FABP5, FADS1, FADS2, FASN, FDFT1, FDPS, FDXR, FGF19, FGF23, FGFR3, FN1, GBA2, GNLY, GNPAT, GPAM, GPAT4, GPC1, GSTA3, HEXB, HMGCR, HSD17B7, IDI1, IGF1, IGFBP2, IL16, IL18, INSIG1, ITGB2, KDSR, LCAT, LDLR, LIMK1, LIPC, LPIN1, LPL, LSS, LYN, MC5R, ME1, MGST3, MID1IP1, MOGAT1, MTTP, MVD, MYC, NAPEPLD, NR0B1, PDE8A, PDGFA, PDK4, PEMT, PIGB, PIGC, PIGF, PISD, PLIN1, PLIN2, PLSCR1, PNPLA3, PPARD, PPARG, PPARGC1A, PTDSS1, PTDSS2, PTGDS, PTGS2, RELB, SCD, SELENOI, SGMS1, SH3KBP1, SLC27A1, SLC6A6, SLCO1B1, SOAT1, SOCS3, SREBF2, SSPN, ST8SIA5, STARD4, TFCP2L1, TNFSF10

Column: 12864_2018_5080_MOESM7_ESM.xlsx-Cholesterol_Biosynth_15_AR-DEGs-Symbol
Genes (15): ACAT2, DHCR24, DHCR7, FDFT1, FDPS, HADHA, HADHB, HMGCR, HSD17B7, IDI1, LSS, MSMO1, MVD, NSDHL, SQLE

Column: 12864_2018_5080_MOESM7_ESM.xlsx-LPS-IL1_Mediat_Inhibit_RXR_Func-Symbol
Genes (25): ABCB9, ABCG5, ABCG8, ACOX2, ACSBG2, ACSL1, ACSL4, ACSL6, ALAS1, ALDH18A1, ALDH1A1, ALDH9A1, CETP, CPT1A, CYP3A7, FABP5, FABP7, IL1RAP, JUN, LIPC, MGST3, PAPSS2, PPARGC1A, SLC27A1, SULT1B1

Column: 12864_2018_5080_MOESM7_ESM.xlsx-LXR-RXR_Activation_18_AR-DEGs-Symbol
Genes (18): ABCG5, ABCG8, ACACA, APOA4, APOA5, APOB, CETP, FASN, FDFT1, HMGCR, IL1RAP, LCAT, LPL, NCOR1, PTGS2, SCD, SERPINF1, TTR

Column: 12864_2018_5080_MOESM7_ESM.xlsx-FXR-RXR_Activation_17_AR-DEGs-Symbol
Genes (17): ABCG5, ABCG8, APOA4, APOB, CETP, CYP8B1, FASN, FGF19, LCAT, LIPC, LPL, MTTP, PPARG, PPARGC1A, SERPINF1, SLCO1B1, TTR

Column: 12864_2018_5080_MOESM7_ESM.xlsx-TR-RXR_Activation_14_AR-DEGs-Symbol
Genes (14): ACACA, APOA5, DIO3, FASN, FGFR3, KLB, KLF9, ME1, NCOR1, PCK1, PDE3B, PIK3R3, PPARGC1A, SREBF2

Column: 12864_2018_5080_MOESM4_ESM.xlsx-Transcription_factors_23_AR-DEG-Upstream_Regulator
Caption: the transcription factor (TF) itself was differentially expressed. PPARA was an AR-DEG that had 9**4**  Canonical and biological pathways identified by the contrast of all embryos vs. all hatchlings. The AR-DEGs from the E vs. H contrast were assigned by Ingenuity Pathway Analysis (IPA) to canonical and functional and pathways. Fisher’s Exact Test is used in IPA to determine probability (P ≤ 0.05) that AR-DEGs belong to a particular canonical pathway or biological function accrued in the Ingenuity Knowledge Base. (XLSX 53 kb)
Genes (22): ARNT2, BRCA1, CDKN2A, E2F1, E2F7, E2F8, ERG, HDAC4, HOXA5, IRF9, KAT2B, LPIN1, MXD4, NR1H4, PPARA, PPARG, PPARGC1A, RB1, RORA, SERTAD2, SIRT1, SREBF2

Column: 12864_2018_5080_MOESM4_ESM.xlsx-Lipid_Synthesis_149_DEGs-Symbol
Genes (148): ABAT, ABCA8, ABCB1, ABCC4, ABCD3, ABCG5, ABCG8, ABHD5, ACACA, ACAT2, ACLY, ACSL5, ADIPOQ, AGPAT2, ALDH1A1, ALDH1A2, ANG, APOA4, APOB, ATP1A1, BAK1, BMP5, BRCA1, C5, CASP8, CD74, CES1, CETP, CHKA, CRHR2, CXCL12, CYP1B1, CYP39A1, CYP7A1, CYP8B1, DAB1, DGKQ, DGKZ, DHCR24, DHCR7, DKK3, DPP4, EDNRA, EGFR, ELOVL1, ELOVL2, ELOVL5, ELOVL6, ELOVL7, ENPP2, EPHX2, EREG, ETNK2, F2, FABP1, FABP5, FADS1, FADS2, FASN, FDFT1, FDPS, FDXR, FGF23, FGFR3, FYN, GGPS1, GHR, GNPAT, GPAM, GPAT3, GPLD1, GPR39, GSTA3, HACD2, HGF, HMGCR, HMOX1, HMOX2, HSD17B7, HSD3B2, HSPA8, IDH1, IDI1, IGFBP2, INSIG1, ITGB2, KLF11, LCAT, LDLR, LIMK1, LIPC, LPIN1, LPL, LSS, LYN, ME1, MOG, MOGAT1, MTTP, MVD, MYO5A, NAPEPLD, NCAM1, NOS2, NPC2, NR1H4, ODC1, PCYT2, PDE5A, PDHA1, PDHB, PDK4, PEMT, PIGC, PIK3CG, PIP5K1B, PISD, PLIN2, PNPLA3, POR, PPARA, PPARG, PPARGC1A, PPAT, PRNP, PROX1, PTGDS, PTPN11, RGN, RHOQ, SCAP, SCD, SEC14L2, SELENOI, SERINC5, SH3KBP1, SH3YL1, SIRT1, SLC27A4, SLCO1B1, SOCS3, SREBF2, ST8SIA5, STARD4, TFCP2L1, TNFRSF1B, TNFSF10, WWOX

Column: 12864_2018_5080_MOESM4_ESM.xlsx-Oxidation_of_Lipid_40_AR-DEGs-Symbol
Genes (40): ABCC9, ABCD2, ABCD3, ABHD5, ACACA, ACSL5, ADIPOQ, ADIPOR2, ALDH1A1, ALDH1A2, CETP, CPT1A, CROT, CYCS, CYP1A2, CYP1B1, ECHS1, EHHADH, FABP1, FASN, GPAM, HADHB, HAO2, HSD17B10, IRS2, LCAT, LPIN1, LPL, MTTP, PDK4, POR, PPARA, PPARG, PPARGC1A, SCD, SERPINF1, SIRT1, SLC22A5, SLC27A4, SREBF2

Column: 12864_2018_5080_MOESM4_ESM.xlsx-Cholesterol_Biosynthesis_17_AR--Symbol; 12864_2018_5080_MOESM4_ESM.xlsx-Sheet9-Symbol
Genes (17): ACAT2, DHCR24, DHCR7, FDFT1, FDPS, GGPS1, HADHB, HMGCR, HMGCS1, HSD17B7, IDI1, LBR, LSS, MSMO1, MVD, NSDHL, SQLE

Column: 12864_2018_5080_MOESM4_ESM.xlsx-Triacylglycerol_Synthesis_14_AR-Symbol
Genes (14): ABHD5, AGPAT2, AGPAT3, DBT, ELOVL1, ELOVL2, ELOVL6, GPAM, GPAT3, LPCAT3, LPIN1, LPIN2, MOGAT1, PLPP3

Column: 12864_2018_5080_MOESM4_ESM.xlsx-Amino_Acid_Metabolism_50_AR-DEG-Symbol
Genes (50): AASS, ABAT, AFMID, AGXT2, ALDH6A1, ARG2, ASS1, BCKDHB, BLMH, CAD, CDO1, CSAD, CTH, CXCL12, DDC, DIO2, DIO3, GATM, GCLC, GLDC, GLUL, GSTZ1, HMGCL, IDH1, IDO2, KMO, KYNU, MAT1A, MCCC1, MCCC2, ME1, MTHFR, NIT2, NOS2, OAT, PAH, PCYOX1, PEMT, PPARA, PPAT, PSPH, PYCR2, SARDH, SLC22A5, SLC25A32, SLC7A2, SLC7A5, SLC7A6, SMS, TDO2

Column: 12864_2018_5080_MOESM4_ESM.xlsx-LPS-IL1_Inhibit_RXR_32_AR-DEGs-Symbol
Genes (32): ABCB11, ABCB9, ABCC4, ABCG5, ABCG8, ACSBG2, ACSL5, ALAS1, ALDH1A1, ALDH1A2, ALDH6A1, ALDH9A1, CETP, CPT1A, CYP7A1, FABP1, FABP5, FABP7, GSTO1, HMGCS1, IL1RAP, LIPC, MGST3, NR1H4, PAPSS2, PPARA, PPARGC1A, SLC27A4, SLCO1A2, SOD3, SULT1B1, TNFRSF1B

Column: 12864_2018_5080_MOESM4_ESM.xlsx-FXR-RXR_Activation_25_AR-DEGs-Symbol
Genes (25): ABCB11, ABCG5, ABCG8, APOA4, APOB, CETP, CYP7A1, CYP8B1, FASN, G6PC2, HPX, LCAT, LIPC, LPL, MTTP, NR1H4, PCYOX1, PPARA, PPARG, PPARGC1A, SERPINF1, SERPINF2, SLC51A, SLCO1B1, TF

Column: 12864_2018_5080_MOESM4_ESM.xlsx-LXR-RXR_Activation_24_AR-DEGs-Symbol
Genes (24): ABCG5, ABCG8, ACACA, APOA4, APOB, ARG2, CETP, CYP7A1, ECHS1, FASN, FDFT1, HMGCR, HPX, IL1RAP, LCAT, LPL, NOS2, NR1H4, PCYOX1, SCD, SERPINF1, SERPINF2, TF, TNFRSF1B

Column: 12864_2018_5080_MOESM4_ESM.xlsx-THR-RXR_Activation_16_AR-DEGs-Symbol
Genes (16): ACACA, CAMK4, CYP7A1, DIO2, DIO3, FASN, FGFR2, FGFR3, KLB, KLF9, ME1, PIK3CG, PPARGC1A, PTPN11, SLC16A2, SREBF2

Column: 12864_2018_5080_MOESM4_ESM.xlsx-Coagulation_System_6_AR-DEGs-Symbol
Genes (6): COL18A1, COL1A2, F11, F2, F5, PROC

Column: 12864_2018_5080_MOESM5_ESM.xlsx-Lipid_Synthesis_70_AR-DEGs-Symbol
Caption: A total of 624 AR-DEGs were identified by the E18 vs. E20 contrast, where 2**5**  Canonical and biological pathways identified by IPA in the E18 vs. E20 contrast. The AR-DEGs from the E18 vs. E20 contrast were assigned by IPA to overrepresented canonical and functional pathways. IPA uses Fisher’s Exact Test to determine probability (P ≤ 0.05) of each AR-DEG belonging to a particular canonical pathway or biological function. (XLSX 36 kb)
Genes (60): ABCB1, ABCC4, ABCD3, ABHD5, ACSL5, ACSM3, ADH1C, AKR1D1, ALDH1A1, ALDH1A2, APOA4, APOA5, BCL2L1, BHMT, CD74, CEPT1, CREM, CXCL12, CYP1A1, CYP1B1, CYP8B1, DDX20, EGFR, EGR1, EIF6, ELOVL5, ESRRG, ETNK2, FABP1, FDXR, FOXO3, GAPVD1, GCDH, HACD2, HMGCR, HSPA8, INSIG1, KLF11, LPL, MC5R, MYC, NCAM1, NR0B2, NR1H4, ODC1, PCYT2, PDHA1, PIGV, PLA2R1, PLAA, PON2, POR, PPARA, PPARGC1A, RAB27A, RGS2, SH3YL1, SOCS3, WWOX, XBP1

Column: 12864_2018_5080_MOESM5_ESM.xlsx-Amino_Acid_Metabolism_33_AR-DEG-Symbol
Genes (33): ACMSD, AGXT2, ALDH6A1, AMT, BCKDHB, BHMT, BPHL, CNDP2, CTH, CXCL12, DDAH1, DIO2, DIO3, EGR1, FAH, GATM, GCH1, GCLC, GLUL, GSTZ1, HGD, IVD, KMO, MCCC2, MTHFR, MYC, PAH, PPARA, PYCR2, SLC22A5, SLC25A32, SMS, UROC1

Column: 12864_2018_5080_MOESM5_ESM.xlsx-Insulin_Resistance_28_AR-DEGs-Symbol
Genes (28): ABHD5, ACHE, ACOX1, AMY2A, ATP2A2, CA13, CA2, CA9, CACNA1D, CPT1A, EGR1, GUCY1A1, HMGCR, HYOU1, IRS2, KLF11, LPL, NR0B2, NR1H4, OSMR, P2RY1, PPARA, PPARGC1A, PPP1R3C, PTPN1, SMARCD3, UBE4B, UCHL3

Column: 12864_2018_5080_MOESM5_ESM.xlsx-Sirtuin_Signaling_19_AR-DEGs-Symbol
Genes (19): ATG12, BPGM, CLOCK, CPT1A, FOXO3, MAP1LC3A, MAPK6, MYC, NR1H4, PDHA1, POLR1A, PPARA, PPARGC1A, SLC25A4, SLC25A5, SLC25A6, SMARCA5, TIMM17A, XRCC5

Column: 12864_2018_5080_MOESM5_ESM.xlsx-FXR-RXR_Activation_11_AR-DEGs-Symbol
Genes (11): APOA4, CYP8B1, HPX, LPL, NR0B2, NR1H4, PPARA, PPARGC1A, SERPINF1, SLC51A, TTR

Column: 12864_2018_5080_MOESM8_ESM.xlsx-Pearson_s_Correlation-Unnamed_0
Caption: Pearson’s correlation analysis and the determination of the Pearson’s correlation coefficient (see Additional file **8**)  Pearson’s correlation analysis of gene expression levels of 15 “candidate” DEGs determined by genome microarray and verified by qRT-PCR analyses. A Microsoft Excel file containing the average normalized expression levels (log2 ratios) of 15 candidate DEGs as determined by genome microarray analysis and verified by qRT-PCR analysis. The Pearson’s correlation coefficient (r = 0.9287; P ≤ 0.01, 11 degrees of freedom) indicates a highly significant correlation between gene expression levels obtained from both microarray and qRT-PCR analyses. (XLSX 16 kb)
Genes (12): ACLY, ADIPOQ, DIO3, ELOVL6, FASN, FZD2, HMGCL, LDHB, ME1, MOGAT1, PDK4, SCD

Column: 12864_2018_5080_MOESM2_ESM.xlsx-qRT-PCR_Primer_Design-Gene
Caption: A second aliquot of each total RNA sample from the **2**  Primers used for qRT-PCR analysis. A Microsoft Excel file containing a single work sheet “qRT-PCR Primer Information”. This table provides the chicken gene symbol, GenBank ID number, 5′-3′ sequence for forward and reverse primers, and amplicon size (bp) for each gene used for qRT-PCR analysis. (XLSX 12 kb)
Genes (17): ACLY, ADIPOQ, COX7A2L, DIO1, DIO3, ELOVL6, FASN, FZD2, HMGCL, HMGCS2, LDHB, ME1, MOGAT1, PCF11, PDK4, RPL14, SCD

Column: 12864_2018_5080_MOESM3_ESM.xlsx-Embryo-Hatchling_1272_AR-DEGs-Symbol
Caption: An annotated list of AR-DEGs in each pairwise contrast is provided in Additional file **3**  Annotated gene list for 14 pairwise contrasts of liver transcriptomes in embryos and hatchlings across six ages during the peri-hatch period (E16-D9). The last worksheet provides the list of 1005 commonly-shared AR-DEGs identified by the Venn diagram shown in Fig. 3b. Each worksheet provides a list of the “Analysis Ready” (AR)-DEGs (FDR adjusted P ≤ 0.05; ±0.75 cutoff) for each contrast. (XLSX 905 kb)
Genes (1267): A2M, AACS, AADACL2, AAMP, AARS1, AASS, ABAT, ABCA3, ABCA8, ABCB1, ABCB11, ABCB9, ABCC4, ABCC6, ABCC8, ABCC9, ABCD2, ABCD3, ABCF2, ABCG5, ABCG8, ABHD5, ABI3BP, ABLIM2, ACACA, ACAT2, ACBD7, ACKR3, ACLY, ACOT13, ACOT8, ACOT9, ACSBG2, ACSF2, ACSL5, ACSM5, ACSS3, ACTR3B, ACTR6, ACY1, ADAM28, ADAMTS17, ADAMTS5, ADD3, ADGRF5, ADIPOQ, ADIPOR2, AFMID, AGA, AGAP3, AGPAT2, AGPAT3, AGXT2, AHNAK2, AHSA1, AIFM2, AIMP2, AK1, AK3, AK4, AKAP12, AKIP1, AKR1A1, ALAS1, ALCAM, ALDH1A1, ALDH1A2, ALDH6A1, ALDH9A1, ALKAL2, AMD1, AMDHD1, AMY2A, ANG, ANGPTL4, ANK2, ANKH, ANKRD50, ANKRD9, ANLN, ANO1, ANTXR1, ANXA13, AP1S3, AP2A2, AP3S1, APBB1IP, APCDD1L, APOA4, APOB, AQP1, AQP11, ARFGAP1, ARG2, ARHGAP11A, ARHGEF1, ARHGEF10, ARHGEF3, ARNT2, ARSD, ARSH, ASB13, ASB5, ASCL1, ASF1A, ASMTL, ASS1, ATAD2, ATG12, ATG13, ATN1, ATP13A3, ATP1A1, ATP1B3, ATP2A2, ATP2B2, ATP6V0D2, ATP7B, AURKA, B2M, BACE2, BAG3, BAIAP2L1, BAK1, BARD1, BAZ1A, BCHE, BCKDHB, BCL2A1, BCL2L14, BCL6, BECN1, BEND4, BHLHE40, BLMH, BLVRA, BMP10, BMP5, BORA, BORCS6, BPGM, BPNT1, BPNT2, BRCA1, BRF1, BRI3BP, BSG, BST1, BTG2, BUB1, C1QTNF7, C5, C8A, CA13, CA5A, CA9, CABIN1, CACHD1, CAD, CADPS2, CALCRL, CAMK4, CAPSL, CASP8, CBR1, CC2D2A, CCDC15, CCDC50, CCDC57, CCDC66, CCDC80, CCDC82, CCNA2, CCNB3, CCNF, CCT2, CCT4, CCT6A, CD24, CD74, CDC37L1, CDCA3, CDH2, CDHR2, CDK1, CDKN2A, CDKN2B, CDKN3, CDO1, CDT1, CEBPG, CENPC, CENPE, CENPF, CENPH, CENPI, CENPK, CENPL, CENPN, CENPP, CENPQ, CENPU, CENPW, CEP192, CEP43, CEP55, CEP78, CEP85L, CES1, CETP, CFI, CHCHD5, CHIA, CHKA, CHN1, CHODL, CHORDC1, CIDEC, CIRBP, CISH, CKS1B, CLDN1, CLDN2, CLDN5, CLIP1, CMBL, CNP, COBLL1, COCH, COL14A1, COL18A1, COL1A1, COL1A2, COL24A1, COL5A1, COL5A2, COL6A2, COLEC10, COLEC11, COPS3, COQ10B, CORO2A, COX16, COX18, CP, CPED1, CPN1, CPPED1, CPQ, CPT1A, CRAMP1, CREBRF, CRELD2, CRHBP, CRHR2, CRIP2, CRISPLD1, CRMP1, CROT, CRTC1, CRYBG3, CSAD, CSNK1G1, CTH, CTNND2, CTPS2, CTSO, CTSV, CXCL12, CYB5R2, CYCS, CYFIP2, CYP1A2, CYP1B1, CYP39A1, CYP4B1, CYP4V2, CYP7A1, CYP8B1, DAB1, DACT2, DBT, DCAF12, DCDC2, DCK, DCLRE1A, DCPH1, DCX, DDC, DDX24, DDX47, DDX50, DENND4A, DEPDC1, DEPDC7, DGKQ, DGKZ, DGUOK, DHCR24, DHCR7, DHRS3, DHTKD1, DIAPH3, DIDO1, DIO2, DIO3, DKK3, DLC1, DMGDH, DNA2, DNAAF4, DNAAF5, DNAI7, DNAJA1, DNAJA4, DNAJB11, DNAJC10, DNAJC12, DNAJC25, DOCK7, DPP4, DPY30, DRAM2, DRC7, DTL, DUS2, DUSP14, DUSP23, DYNC1I1, DYNC1LI1, DYNC2LI1, DYNLRB2, DZIP1, E2F1, E2F7, E2F8, EAF2, ECHDC2, ECHS1, ECPAS, ECT2, EDNRA, EEF2K, EGFL7, EGFR, EHBP1, EHD3, EHHADH, EI24, ELF3, ELOVL1, ELOVL2, ELOVL5, ELOVL6, ELOVL7, ELP2, EMC3, EME1, EML4, ENPEP, ENPP2, ENTPD1, ENTREP1, EPB41, EPB41L5, EPCAM, EPHA3, EPHX1, EPHX2, ERCC6L, EREG, ERG, ERGIC1, ESCO2, ETFDH, ETFRF1, ETNK2, ETNPPL, EVI5, EVL, EXTL3, EYA3, F11, F2, F5, FA2H, FAAP24, FABP1, FABP5, FABP7, FADS1, FADS2, FAM110B, FAM177A1, FANCG, FANCL, FASN, FAT1, FBLN1, FBLN2, FBN2, FBN3, FBP2, FBRSL1, FBXL5, FBXO22, FBXO32, FCHSD2, FDFT1, FDPS, FDXR, FECH, FEN1, FGD3, FGF23, FGFR1OP2, FGFR2, FGFR3, FGFRL1, FGGY, FHIT, FHL2, FKBP10, FKBP8, FMNL2, FN3K, FNDC3A, FNTB, FOXP2, FREM1, FRK, FRY, FSTL1, FUCA1, FYN, FZD2, FZD4, FZD5, G6PC2, GAB2, GADD45B, GALNS, GALNT7, GARNL3, GATD1, GATM, GBE1, GCLC, GDA, GDF2, GDPD5, GEM, GFM2, GFRA1, GFRA3, GGA1, GGPS1, GHR, GINS1, GJA1, GLDC, GLIPR2, GLRX, GLTP, GLUL, GM2A, GNB1L, GNG10, GNG13, GNG4, GNPAT, GNPNAT1, GNPTAB, GOLIM4, GPAM, GPAT3, GPATCH4, GPBP1L1, GPLD1, GPR39, GPRC5A, GPT2, GPX3, GPX7, GPX8, GRAMD1B, GREB1L, GRIP2, GSTA3, GSTA4, GSTO1, GSTZ1, GTF3C6, GTSE1, GUCA2B, GUCY1A1, H2AZ1, H3-5, H3C1, HACD2, HADHB, HAGH, HAO2, HARBI1, HASPIN, HAT1, HAUS1, HAUS3, HAUS6, HAVCR1, HDAC10, HDAC4, HDX, HELLS, HERPUD1, HES4, HEXIM1, HGF, HGFAC, HGSNAT, HHIP, HIGD1A, HIP1R, HKDC1, HLCS, HMGCL, HMGCR, HMGCS1, HMGN3, HMOX1, HMOX2, HNMT, HNRNPDL, HOOK1, HOXA5, HPCAL1, HPS5, HPX, HS1BP3, HS3ST3A1, HSD17B10, HSD17B12, HSD17B7, HSD3B2, HSP90AA1, HSP90AB1, HSPA4L, HSPA8, HSPD1, HSPH1, HTATIP2, HVCN1, HYAL1, HYOU1, ID2, IDH1, IDI1, IDO2, IFI6, IFIH1, IFNLR1, IFT80, IGDCC4, IGF2BP2, IGFALS, IGFBP1, IGFBP2, IGSF10, IL13RA1, IL1RAP, IL20RA, IMMP2L, IMPA2, IMPDH2, INSIG1, IQGAP2, IQSEC1, IRF1, IRF6, IRF8, IRF9, IRS2, IRS4, ISM1, ITGA1, ITGB2, ITGB5, ITGBL1, ITIH2, ITIH3, ITM2C, ITPA, IYD, JAK1, KAT2B, KCNK5, KIAA0319L, KIAA1210, KIF15, KIF23, KIF24, KIF2C, KIF4A, KIZ, KLB, KLF10, KLF11, KLF9, KLHL2, KLHL25, KMO, KMT2E, KNL1, KNSTRN, KNTC1, KRT19, KXD1, KYAT1, KYNU, LACC1, LAD1, LAMB1, LAPTM4B, LBR, LCAT, LDB2, LDLR, LECT2, LGALS2, LGALS8, LGI1, LHFPL6, LIFR, LIMK1, LIPA, LIPC, LIPG, LLPH, LMO2, LNPK, LONRF2, LONRF3, LOX, LOXL1, LPCAT3, LPIN1, LPIN2, LPL, LRBA, LRP1, LRP2BP, LRRC17, LRRC8B, LRRFIP1, LSM1, LSM4, LSM8, LSS, LUC7L3, LUM, LY6E, LYAR, LYN, LYRM4, LYVE1, MAB21L2, MACROH2A2, MAN1B1, MAN2A1, MANBA, MAP1LC3B, MAP2K2, MAP7D2, MAPK6, MAPK8IP3, MARCKSL1, MASP2, MAT1A, MATN2, MBL2, MCCC1, MCCC2, MCF2, MCF2L, MCFD2, MCM2, MCM3, MCM4, MCM5, MCM6, MCUB, MDK, ME1, MEF2A, MELK, MELTF, MEMO1, METAP1, METTL23, MFN1, MFSD2A, MGARP, MGP, MGST3, MIS12, MKI67, MLEC, MLH1, MMACHC, MMADHC, MMP1, MND1, MOB4, MOCS1, MOG, MOGAT1, MPC1, MPP1, MPPE1, MPPED1, MRAP, MRPL27, MSMO1, MSRB3, MT3, MTCL1, MTFR2, MTHFR, MTIF2, MTTP, MTURN, MTUS1, MVD, MXD4, MXRA8, MYBL1, MYH15, MYL4, MYO5A, NAAA, NAALADL2, NABP1, NACA, NADK2, NAE1, NAMPT, NAPEPLD, NARF, NAT10, NAV2, NBN, NCALD, NCAM1, NCAPD3, NCAPG, NCAPH, NCEH1, NCKAP5, NDC1, NDC80, NDE1, NDFIP1, NDRG1, NEDD4, NEK2, NELFA, NEO1, NHP2, NID1, NID2, NIM1K, NIPAL4, NIPSNAP1, NIPSNAP2, NIT2, NLK, NLN, NMI, NMRK1, NOM1, NOP14, NOP16, NOS2, NPC2, NPR3, NPTX2, NR1H4, NREP, NRXN1, NSDHL, NSFL1C, NSMCE2, NSMCE4A, NSUN3, NT5E, NTRK2, NTSR1, NUB1, NUBP2, NUDT1, NUDT15, NUF2, NUFIP2, NUP210, NUP35, NUP42, NUP50, NUP54, NUSAP1, NXN, OAT, ODC1, OGDHL, OGN, OLA1, OLFM3, ORAI2, ORC1, OSGIN1, PA2G4, PACRG, PAFAH2, PAH, PAICS, PANK3, PAPSS2, PAQR7, PARP14, PBK, PCBP2, PCDHGA2, PCMTD1, PCNA, PCYOX1, PCYT2, PDCD4, PDE5A, PDGFRA, PDGFRL, PDHA1, PDHB, PDHX, PDK4, PDLIM1, PECAM1, PEMT, PEX1, PEX10, PEX6, PFKL, PGM2, PGP, PHACTR2, PHKG1, PHLDA2, PHLDB2, PHYHD1, PID1, PIGC, PIK3CG, PIK3IP1, PIM3, PIP5K1B, PISD, PKD2, PKP2, PLA1A, PLA2G7, PLEKHA3, PLEKHG1, PLIN2, PLK1, PLK2, PLK4, PLPP3, PLXNA4, PM20D2, PNISR, PNPLA3, PNRC1, PNRC2, POF1B, POLDIP2, POLG2, POR, POSTN, PPA1, PPARA, PPARG, PPARGC1A, PPAT, PPFIBP2, PPIL1, PPM1K, PPP2R3A, PPP4R2, PPP4R3B, PRC1, PRELID1, PRELID3A, PRELID3B, PRKCE, PRKX, PRMT3, PRNP, PROC, PROM1, PROX1, PROZ, PRR11, PRRG1, PRSS35, PSAT1, PSEN2, PSMD3, PSME3, PSPH, PTER, PTGDS, PTGER4, PTGR2, PTH1R, PTN, PTPN11, PTPRR, PTTG1, PXDC1, PXDN, PYCR2, QPCT, QSOX2, RAB11FIP4, RAB39B, RAB8A, RABGAP1L, RACGAP1, RAD1, RAD18, RAD51, RANBP10, RANGAP1, RAPGEF1, RAPGEF4, RASD1, RASGEF1A, RB1, RBM15B, RBM43, RBM5, RBX1, RCL1, RDH12, REEP3, REPS2, RERG, RET, RFC3, RGN, RHAG, RHEB, RHOB, RHOF, RHOJ, RHOQ, RIF1, RIN2, RIOK1, RIPK3, RMI1, RNF144A, RNF34, ROBO2, RORA, RP2, RPA2, RPA3, RPL22L1, RPP25L, RPS14, RRBP1, RRM1, RRM2, RSPO3, RTN4, RUMY1, RWDD3, RYBP, S100A10, S100Z, SACK1D, SACM1L, SALL1, SAMD11, SAR1B, SARDH, SARM1, SCAP, SCARB2, SCCPDH, SCD, SCG5, SCPEP1, SDAD1, SDCBP, SDF2L1, SEBOX, SEC14L2, SEC31B, SEC61B, SEC61G, SECISBP2L, SEL1L3, SELENBP1, SELENOI, SELENOP, SEMA3D, SEMA6A, SEMA6D, SERINC5, SERPINA3, SERPINF1, SERPINF2, SERTAD2, SFRP1, SFRP2, SGK1, SGO1, SGPP2, SGTB, SH3BP5, SH3KBP1, SH3TC1, SH3YL1, SHANK2, SHF, SHPK, SHROOM1, SHROOM2, SIKE1, SIRT1, SIRT5, SKA3, SLBP, SLC12A2, SLC13A3, SLC16A1, SLC16A2, SLC17A9, SLC1A4, SLC20A2, SLC22A5, SLC25A21, SLC25A28, SLC25A30, SLC25A32, SLC25A47, SLC26A5, SLC27A4, SLC2A10, SLC2A12, SLC2A3, SLC30A5, SLC38A2, SLC38A4, SLC40A1, SLC41A2, SLC44A1, SLC44A3, SLC47A1, SLC51A, SLC51B, SLC6A4, SLC71A1, SLC7A10, SLC7A2, SLC7A5, SLC7A6, SLC9A6, SLC9A7, SLCO1A2, SLCO1B1, SLCO1B3, SLCO2B1, SLIT3, SMARCA1, SMARCA5, SMARCD3, SMC2, SMC4, SMC5, SMCO4, SMIM5, SMPDL3A, SMS, SMYD2, SNRPA1, SNX10, SNX11, SNX20, SNX7, SOCS3, SOD3, SOX17, SOX8, SPATA20, SPI1, SPOPL, SPR, SQLE, SREBF2, SRGAP1, SRPRA, SRSF5, ST3GAL1, ST8SIA5, STAB2, STARD4, STARD5, STAU2, STC2, STEAP3, STK17B, STON1, STYK1, SUCO, SULT1B1, SUN1, SUPT3H, SVIL, SYDE2, SYNE2, SYNGR2, SYPL1, TADA2A, TBC1D30, TBC1D8, TBC1D9, TBPL1, TC2N, TCEA2, TCF21, TCIRG1, TCTN2, TDO2, TERF1, TESC, TET2, TF, TFCP2L1, TFPI, TGFBR3, THAP12, THBS4, THPO, TICRR, TIMP2, TIMP3, TIPARP, TK1, TKFC, TLCD1, TM4SF4, TMCC2, TMED7, TMEM183A, TMEM26, TMEM35B, TMEM37, TMEM42, TMEM53, TMEM62, TMEM64, TMPRSS6, TMT1A, TNFRSF11A, TNFRSF1B, TNFRSF21, TNFSF10, TNIP2, TNK2, TOP2A, TOP3A, TOR1B, TP53RK, TPMT, TPPP, TPRA1, TPX2, TRAF7, TRANK1, TRAPPC10, TRIB2, TRIM14, TRIP11, TRIP13, TRPM1, TRPM7, TSPAN13, TSPAN7, TSPAN8, TSR1, TTC3, TTC32, TTC39B, TTK, TTLL2, TULP3, TUT7, TWIST2, TXNDC9, TXNL1, TYMS, UBALD1, UBE2K, UCHL1, UCK2, UFM1, UGP2, UGT1A1, UHRF1, ULK2, URB1, URB2, USP2, USP44, USP5, UTP15, VASN, VAV3, VEZT, VKORC1L1, VNN1, VPS13D, VPS26B, VSNL1, WAPL, WASHC2A, WASHC3, WBP2, WDFY2, WDFY3, WDR1, WDR77, WEE1, WNT11, WWOX, WWP1, XDH, XIAP, XPO4, YME1L1, YPEL1, YPEL2, ZBTB16, ZCCHC2, ZDHHC2, ZDHHC21, ZEB2, ZFAND2A, ZHX1, ZMYND11, ZNF217, ZNF462, ZNF521, ZNG1A, ZYG11B, ZZEF1

Column: 12864_2018_5080_MOESM3_ESM.xlsx-E16_vs_E18_231_AR-DEGs-Symbol
Genes (224): ABCF2, ACMSD, AKAP12, ALDH1A3, ALDH6A1, ALDH9A1, AMD1, AMY1C, ANLN, APCDD1L, ARHGEF39, ASF1A, ASPM, AURKA, BARD1, BHLHE40, BIRC5, BORA, BPHL, BRCA1, BRCA2, BUB1B, CA13, CCDC15, CCNA2, CCNB2, CCNB3, CDC20, CDC45, CDC7, CDCA3, CDK1, CDKN3, CDT1, CENPC, CENPE, CENPF, CENPH, CENPI, CENPK, CENPL, CENPN, CENPP, CENPQ, CENPS, CENPW, CEP192, CETP, CFH, CHAF1B, CKAP2, CKS1B, CKS2, CLDN2, COLEC12, COX11, CPNE1, CSNK1G1, CYCS, CYP1A2, CYP8B1, DCK, DCX, DEPDC1, DGUOK, DIAPH3, DIMT1, DLGAP5, DNAI7, DNAJC12, DTL, DUT, E2F8, ECT2, EML4, ENTPD1, EPB41L5, EPB42, ERCC6L, ERI2, EXO1, EZH2, FBXO39, FEN1, FGF19, FHL2, FIGNL1, FNIP2, FOXM1, G2E3, GIMD1, GLUL, GSTA4, H2AZ1, HABP2, HASPIN, HAUS1, HAUS6, HELLS, HEMGN, HJURP, HMGB2, HMMR, HNRNPM, HSP90AA1, HSPA8, IGFBP2, INCENP, ITGB3BP, ITIH3, JAK1, JUN, KIF11, KIF15, KIF20A, KIF23, KIF2C, KIF4A, KNL1, KNSTRN, KNTC1, KPNA2, KRT7, KRTAP10-4, LAP3, LIMD2, LMNB1, LRRC17, LRRFIP1, LYSMD4, MAD2L1, MCM2, MCM3, MCM5, MCM6, MELK, MFSD2A, MGP, MGST3, MIS12, MSMB, MTFR2, MXRA5, NCAPD2, NCAPD3, NCAPG, NCAPH, NDC80, NEK2, NHP2, NOP16, NSDHL, NT5C3A, NUF2, NUSAP1, ODC1, OXCT1, PBK, PCNA, PDSS1, PLCH1, PLK1, PLK4, POLA1, POP5, PPIC, PPP1R3B, PRC1, PRRG1, PSMG4, PTGER3, PTTG1, RACGAP1, RANBP1, RBBP4, RHAG, RHOB, RPA2, RPA3, RPH3AL, RRM1, RRM2, RUFY2, SELENOI, SERPINA3, SERPINF1, SGO1, SKA3, SLBP, SLF1, SMARCD3, SMC2, SMC4, SPDYA, SRM, ST3GAL1, STMN1, STON1, TACC3, TALDO1, TENM2, TERF1, THPO, TOMM5, TOP2A, TPMT, TPX2, TRIP13, TSPO2, TTK, TTPA, TUBB1, TUBB2B, TULP3, TYMS, UBE2T, UHRF1, VASH1, VIM, VRK1, VWA1, WDR77, WEE1, ZHX1
